Source: Rummagene, which extracts columns of genes from supplementary tables. Genes are given as human symbols even where the study used another organism, and not in the table's order.

Genes (14): SERPINE1, IGFBP5, MFGE8, CDH2, IGFBP7, LOXL2, INHBA, HSPD1, CNTN1, LGALS3BP, COL4A2, SPOCK1, CPA4, COL11A1
Column: main.nxml-Table_3-Gene_names

Genes (15): CLU, CLTC, COL6A2, PLEC, COL6A3, SERPINF1, C1R, MMP1, HNRNPA1, CD109, PAM, AEBP1, LMNA, FBN2, MMP3
Column: main.nxml-Table_4-Gene_names

Genes (68): GAPDH, TBX1, PGF, CCL2, PLAU, F2, EDN1, VEGFD, CDH5, SPHK1, EPHB4, VEGFC, TNF, NOS3, ANPEP, MMP2, LEP, EPAS1, CXCL5, TYMP, ERBB2, ANGPT1, CNMD, AKT1, ANGPT2, MMP19, CSF3, MDK, MMP14, FGF2, B2M, PTK2, HSP90AB1, NRP1, KDR, FGFR3, HGF, CCN2, ANG, EGF, FN1, CXCL2, TIMP1, TIMP2, CXCL1, IL6, TNFSF12, SERPINE1, IGF1, THBS2, F3, NRP2, FGF6, S1PR1, TIE1, PTGS1, MMP9, FGF1, FLT1, CCL11, SMAD5, ENG, MAPK14, THBS1, PLG, ADGRB1, SERPINF1, PECAM1
Column: mmc3.xlsx-ANGIO_ORG-Target_Name

Genes (66): MMP14, NOS3, FGF2, PTGS1, IGF1, CNMD, SMAD5, CCL11, FGFR3, PGF, VEGFD, ANGPT2, TYMP, HSP90AB1, SPHK1, F2, SERPINF1, ERBB2, PLAU, CSF3, EDN1, FN1, ENG, TIMP1, FGF6, THBS2, NRP1, ANG, PTK2, PLG, EGF, TNFSF12, MMP2, SERPINE1, MAPK14, MMP19, CXCL2, VEGFC, THBS1, TIE1, HGF, ANPEP, EPAS1, LEP, MDK, TIMP2, CXCL1, CXCL5, EPHB4, TNF, ANGPT1, FGF1, KDR, IL6, CCL2, S1PR1, PECAM1, CDH5, CCN2, NRP2, F3, AKT1, FLT1, ADGRB1, TBX1, MMP9
Column: mmc3.xlsx-Normalized-id_gene; mmc3.xlsx-FD_MSCvsVEHICOLO-id_gene; mmc3.xlsx-UC_MSCvsVEHICOLO-id_gene; mmc3.xlsx-HYDROvsVEHICOLO-id_gene; mmc3.xlsx-INTEGROvsVEHICOLO-id_gene

Genes (66): ITGAV, SELE, ITGAX, THBS2, SPP1, VCAN, HAPLN1, MMP10, FN1, B2M, MMP7, GUSB, THBS1, NCAM2, FBLN1, MMP3, POSTN, TIMP3, SYT1, VCAM1, NCAM1, CTNNA2, MMP9, SGCE, ADAMTS1, ITGA5, MMP2, TIMP2, CDH4, CTNNB1, EMILIN1, ECM1, SELL, CNTN1, TNC, SPOCK1, TCN1, CCN2, THBS3, ITGA4, ADAMTS5, CTNNA1, TIMP1, ICAM1, ADAMTS8, MMP15, MMP14, ITGAE, MMP13, ITGA2, CDH3, VTN, MMP12, SELP, ITGA3, MMP11, ITGAL, CD44, CDH1, GAPDH, ITGAM, PECAM1, CDH2, MMP8, SPARC, ADAMTS2
Column: mmc4.xlsx-ECM_ORG-Target_Name

Genes (64): SPARC, HAPLN1, MMP10, MMP9, NCAM1, ITGAX, ITGA5, ITGA3, POSTN, SPOCK1, ICAM1, CCN2, TNC, ITGA2, ECM1, THBS2, MMP13, CTNNB1, ADAMTS5, MMP11, VTN, CDH1, ADAMTS8, THBS1, TIMP3, ITGAL, TIMP1, CDH4, ADAMTS2, MMP7, EMILIN1, MMP3, TIMP2, MMP15, ITGA4, SELL, MMP14, ITGAV, SELP, CD44, MMP8, SPP1, SGCE, PECAM1, MMP12, VCAN, FBLN1, SELE, MMP2, ADAMTS1, THBS3, VCAM1, SYT1, CTNNA1, FN1, CNTN1, CDH2, ITGAM, CDH3, NCAM2, TCN1, GUSB, CTNNA2, ITGAE
Column: mmc4.xlsx-Normalized-id_gene; mmc4.xlsx-FD_MSCvsVEHICOLO-id_gene; mmc4.xlsx-UC_MSCvsVEHICOLO-id_gene; mmc4.xlsx-HYDROvsVEHICOLO-id_gene; mmc4.xlsx-INTEGROvsVEHICOLO-id_gene

Genes (1068): COL9A1, RSU1, SF3A1, GBE1, HSPA4, CD99, GAPDH, CTSA, UBXN1, ATP6AP1, ARPC1A, LIMA1, ETF1, NARS1, KHSRP, PLOD1, UCHL1, ALDOA, PRDX6, LMNB2, GALNT5, MYL6, PSAP, EFHD2, RGMB, SIL1, MAP1B, CD248, LAMP2, TMSB10, ACAT2, TIMP3, PRELP, LGALS1, EWSR1, IQGAP1, MRC2, RPS8, P4HB, COL3A1, CUTA, ARPC3, PRNP, MTAP, COL1A2, CXCL8, BLVRB, PPIA, ACTB, TGFB1, NME1, GOLGB1, SPOCK1, COL5A2, LAMB1, SEC31A, CLIC1, NOTCH3, VTN, PDCD6IP, PSMB1, KRT18, XPNPEP1, KARS1, PCOLCE, PUDP, ALDOC, S100A6, RNF213, HNRNPD, PHPT1, SSB, TWF1, PA2G4, SNRPD3, CXCL1, MAT2A, U2AF2, LAMB2, PLCB3, ANP32B, NACA, CXCL5, RBBP4, NPPB, APLP2, PPIB, SERBP1, TNXB, ISYNA1, CST3, DDB1, SNRPE, TBCA, LAMA5, XRCC6, TAGLN, EXT1, PSMB3, FKBP3, QPRT, VPS29, PLEC, ITM2B, HSPD1, UBE2N, CEP131, TNFAIP6, CCT8, KRT9, VNN1, RPS19, NAP1L4, HSPE1, EEF1G, TUBB, NDST1, TPM1, INTS11, S100A11, GSR, ALB, RBP4, RANBP1, CHI3L1, STMN1, HSPB1, MPRIP, CCT5, CNBP, CTNNA1, HPD, OLFML2B, ITGA2, RPL31, SPTBN1, CLIP1, EEF1B2, PPP5C, RBM3, IGFBP7, RPS9, EDIL3, ANGPTL3, IPO5, HOOK1, ANXA5, ABHD14B, ALDH9A1, PSMD9, INHBA, SND1, AKR1A1, RARS1, AEBP1, NEO1, C8B, TARS1, GLOD4, DPYSL3, CLEC3B, MGAT4B, PAFAH1B1, TUBB6, RPL4, NHERF2, PGAM1, NSFL1C, CXCL6, GSTM2, PGRMC1, CHST3, TUBB3, ACLY, GPX3, PTK7, ANXA1, CCL2, UBQLN2, IMPA1, PON1, COL5A1, SEPTIN11, PDIA6, SEMA7A, PDLIM1, FSTL1, OSBPL6, PSMA6, FBLN2, CS, PSMB5, PFN1, ADH5, HNRNPM, TGFB2, HSP90B1, SLC39A14, COL16A1, ATOX1, CDH2, C2, LUM, AP2B1, GOLM1, MYOF, GMFB, ZBTB6, LMNA, VNN2, CNTN1, MYH9, HNRNPA3, PRDX5, SLC1A5, UBA1, C3, AGRN, ERP44, COL12A1, PEPD, VASN, RGN, MAP4, FBN2, EIF4B, FLNC, FLT1, CD109, EIF1, CMPK1, ATP6V1B2, OS9, OSTF1, PARK7, KRT14, H4C1, PLBD2, CTHRC1, PEBP1, PSMF1, CACYBP, GNPTG, EZR, KHDRBS1, VPS26A, XYLT1, SUPT16H, COTL1, FLNA, CPXM2, HSPA9, TXNDC12, CORO1C, COL1A1, CKB, HSPB6, DNAJC3, TPP1, FN1, EIF2S1, CCDC80, YWHAG, TMSB4X, OLA1, SEC23A, PSMB6, SLC3A2, CPE, SNRNP200, IGF2R, MYBPC1, FIS1, MBTPS1, ARPC5, ESD, B4GALT1, PSMB2, FAM184A, NECTIN2, CSE1L, SFPQ, RPS21, RPS28, CYCS, VIM, NAA30, WARS1, GLG1, PPP1R7, MGAT5, PLXNB2, RAD51AP2, ACTN1, TALDO1, CPPED1, SEPTIN7, PFDN6, PSME1, CNN3, RPLP1, SPON2, PDCD5, CRK, ELAVL1, MASP1, RPL6, HSPA13, ICOSLG, GOT1, FLT4, MYDGF, CNN2, MAGEC1, GPI, ITGBL1, ICAM1, TWF2, ACTR1A, S100A16, NCAM1, PRDX3, ACE, SULT1E1, CNDP2, RAB7A, BHMT, FAH, ADAMTSL1, IGF2, CILP2, NPC2, HDGF, UFM1, PTGES3, PCSK9, RNPEP, GDI2, ABRACL, GDF15, PDE4DIP, CCT3, PSIP1, HMGB2, TNC, HEXB, ENAH, RPL18, RCN1, CA12, GBA1, MATN2, UBE2I, PXDN, HNRNPU, MXRA5, THBS2, LCAT, STIL, FSTL5, PLAUR, RPS12, SCG2, RPS18, FASN, NRP1, HEBP2, RPS3A, LAMC2, PYCARD, DPT, CDH6, LRRC59, PRCP, RMDN1, CTSD, TXNDC5, FKBP7, RPS25, IMPDH2, DSC3, CRYZ, LGALS3BP, HNRNPAB, HSPH1, TXN2, HK1, MAN2B1, FABP5, COL14A1, XTBD1, TTC3, RPL13, UCHL3, STX7, DDX6, PPM1F, CTSB, PSMA5, ENOPH1, GOT2, DDAH1, RPL12, PLIN3, CRABP2, HMGA1, SVEP1, HNRNPR, PPM1G, LAMA2, REXO2, RPL5, COL15A1, ERP29, VCAM1, SERPINH1, SERPING1, HPRT1, YWHAZ, XRCC5, NUMA1, TCP1, PLOD3, IDH1, PARVB, PRRC1, MMP14, ANP32A, THY1, YKT6, USP14, MDH2, UGGT1, IL6, UBE2K, DYNC1H1, COPS4, SNRPD2, ACTG1, RPLP2, MAPRE1, MFAP4, THBS4, CAPZA1, DKK3, TXNRD1, HMCN1, SOD1, AARS1, HSP90AB1, DCTN2, SH2D4B, COL4A1, CAMK2D, CDH13, MMP3, ASS1, POGLUT3, DSTN, CCDC158, CD81, HYOU1, RCN3, SSUH2, APOE, FSTL3, SH3BGRL, PCDHGC3, S100A13, CUL4B, LAMTOR5, RPL11, FABP1, PLVAP, PDLIM5, S100A10, MMP1, ELOC, PRRC2A, ARCN1, STC2, VCAN, EIF4A1, ATP5F1B, HNRNPL, VAT1, RBP1, CANT1, CAPG, CFH, LOX, PCDH12, FBLN1, CSPG4, PEA15, EDF1, KCTD12, LRBA, MANBA, LTBP2, OLFML3, BCAM, APEX1, LCP1, CCBE1, COPB2, PSMB7, PDGFD, ALAD, KTN1, ECM1, SERPINC1, RNASE4, PICALM, APOC3, BST1, FST, MVP, DHPS, PTPRK, BANF1, IGFBP3, RPSA, CHST14, THBS1, LSM8, KRT2, GNS, LAMA4, EEF2K, PSG4, APP, YWHAH, GLRX, PPP3R1, RAD23B, F9, CCT2, IRF2BP2, ADAM9, UBE2G1, TGFBR3, EHD2, EXTL2, LTBP1, MAN2A1, PGM1, NUDT3, PCNA, SERPINE2, DOCK7, ADK, TGM2, PDGFRA, MFAP2, MARCKS, HDGFL2, CAVIN1, TINAGL1, PPA1, CTSL, SERPINB1, CALR, AXL, DHX15, KRT5, APOB, RANGAP1, CSF1, CFL2, SEC24D, C1S, IPO7, CCN2, PRMT1, NELL2, HARS1, YWHAB, B4GAT1, TUBA1B, NRP2, NUCB1, EEF2, RRBP1, SERPINB7, DKK1, GLRX3, CSTB, FUS, PCBP1, SSC5D, PDAP1, CAPN1, TPR, RPS11, MSN, GRN, RPS3, GREM1, LUC7L2, EIF3I, GAS6, EBLN1, SKP1, CBR1, NIBAN2, PRDX2, GNG12, KPNB1, CSMD2, ARPC1B, TGFBI, CZIB, ANPEP, GSTO1, XPO1, TIMP1, ENO1, PCDH18, ILF2, TPT1, PSMA3, DCBLD2, PARP1, SDC4, PPIE, COL6A2, PRDX4, CD63, SMC5, C1R, ZNF124, PRKCSH, H1-5, PNP, SEPTIN9, SPTAN1, SLC25A5, ITGB1, THBS3, PSMA7, COL11A1, LRP1, HNRNPF, RPL14, TUBA4A, NAGLU, ALCAM, FH, ACTR2, WDR77, COPG1, PAM, NUCLEOLIN, PTPRG, EGFR, LDHB, KRT6C, HAPLN1, FKBP10, PSMA1, RPS24, PTX3, MACF1, IL6ST, PSMB4, QPCT, EIF6, METRNL, RPL10A, EIF3A, SFN, YWHAQ, GNB1, SNRNP70, EIF3B, PRSS23, RTN4, STRAP, ADAM10, MXRA8, CAPRIN1, TBCB, ECHS1, GSN, B2M, SRP14, F11, CDH11, OAF, PSMA4, PPP1R12A, ARPC2, NUTF2, SPARC, HNRNPDL, UGP2, AKR1B1, FAM3C, CTNNB1, CPQ, ANXA11, TXN, CDH5, ACTR3, PKM, LTA4H, PSME2, CALU, HBB, MMP2, EIF3F, MDH1, HSP90AA1, DPP7, MTPN, RPS23, AHNAK, CAND1, GM2A, STC1, PAMR1, BGN, SF3B3, ATRN, CCDC124, SERPINB6, PSMA2, SF3A3, ALDOB, RPL30, G6PD, ESYT2, CHID1, IL1RAP, TPI1, NT5E, LAYN, GYG1, GGH, CSRP1, SNX9, CA2, NAP1L1, DES, MAN2B2, H3C15, NNMT, CD59, SDCBP, BCAT1, ANAPC2, PGM3, ARHGDIA, PDGFRL, SFRP1, TSN, NDNF, CAP1, VBP1, ERH, ANGPTL2, SPARCL1, NID1, AHCY, PDIA4, PCMT1, CD44, FSIP2, COPB1, CPA4, ARHGAP1, PSG5, FUCA2, SDF4, UAP1, SUB1, DENR, RPL22, SERPINE1, IGFBP4, APEH, RPS5, TIMP2, PSMD2, NAGK, RBBP7, LOXL2, TFPI2, PPP2R1A, CLEC11A, DAG1, IGFALS, FBLN5, SOD3, HSPA5, MGAT2, PGLS, GATD3, GALNT2, PROCR, RPL7A, ACBD3, IGFBP6, LTBP3, RBMX, VEGFC, FAP, PODN, RPS16, LMAN2, FLNB, LIF, HSPA8, ENPP2, SH3BGRL3, YWHAE, BASP1, MARCKSL1, WDR1, RPS20, SERPINF1, GAA, ASNS, ENO3, ADAMTS12, DDX39B, COPE, GPC1, HSPA6, COL18A1, MGAT1, RCN2, LAMC1, KRT8, LGALS3, CIRBP, RO60, PTMS, FSCN1, ADAM12, PDGFRB, PTMA, AOC3, VPS35, COL21A1, NUDC, CAPZA2, NAXE, KPNA4, EPRS1, PDIA3, ALDH1A3, IFT25, EIF4A2, HEXA, PLXDC2, UBE2L3, S100A4, CNPY2, C1QBP, CAPZB, PGK1, COL7A1, GLO1, QSOX1, EEA1, PGD, COPS3, HSPG2, ACTN4, POSTN, MAN1A1, ALYREF, EIF4G1, RPS2, PSAT1, TKT, HMGB3, SEC22B, OSMR, SPDEF, GDI1, CLIC4, CORO1B, DPYSL2, KRT10, DCTD, SERPINB2, GSTP1, TXNDC17, BABAM1, TLN1, CLU, COMP, FABP3, HTRA1, BSG, LRRC17, SMARCA5, G3BP1, UGDH, CSRP2, CP, PLS3, PLOD2, NID2, EEF1D, MIF, OIT3, CLTC, EXT2, COL6A1, P3H1, AK2, SNRPD1, TFPI, CAPN2, H3C1, NPM1, EFEMP2, RTRAF, CPXM1, ADM, MFAP5, HNRNPK, RGS10, BPNT1, RDX, USP5, RPL24, CTSF, ANXA6, SRPX2, DUT, PAICS, PWP1, STIP1, BMP1, PFN2, ARF4, EIF3H, CARS1, P4HA2, CFL1, DBNL, RACK1, CLSTN1, FKBP9, PLAT, ZYX, RECK, SCPEP1, COL6A3, HNRNPA2B1, TOP1, HPX, ARMC5, NOP58, CAPNS1, SOD2, MUCL3, LAMP1, FBN1, TPM4, ITGAV, NAGA, FAM180A, AP2A1, FAM20C, CDC37, NONO, RBM15, COPA, EMILIN2, GLA, HLA-B, PPIL3, FKBP2, COL4A2, ISLR, F10, KRT1, LOXL1, TPD52L2, GPNMB, LDHA, PSME3, FMOD, IPO9, SMS, PARVA, COL2A1, GANAB, IGFBP5, APOM, CXCL12, CASP4, ATP6AP2, BTD, COL8A1, EPB41L3, AHSA1, NENF, A2M, RNASET2, LSAMP, KRT16, TNFRSF11B, RPL7, WIF1, LMNB1, SRPX, ILF3, PAPPA, RPS15A, SRSF3, PPP1CB, PLTP, DCN, GSS, PTBP1, PABPN1, DYNC1I2, CCT7, EIF3E, PDXK, RBM39, DDAH2, DPP3, CTBS, NPTX1, MFGE8, MDK, ABI3BP, PVR, IGFBP2, PFDN5, CCT4, TUBB1, PRDX1, FDPS, PTGR1, AHSG, KITLG, RAN, TAGLN2, CTSZ, DBI, CACNA2D1, HLA-G, VCL, EFEMP1, TMEM119, EMILIN1, VCP, SYNCRIP, RNH1, PRAME, CALD1, AMPD2, LTF, SRI, COLEC12, API5, SSRP1, C6, PLCG1
Column: mmc6.xlsx-ProteinGroup-Gene_names

Genes (318): LGALS3BP, PDIA3, CCN2, VCP, HSPG2, FLNC, CAP1, UCHL1, VNN2, PRDX6, STC1, PAPPA, HSP90B1, CLEC11A, STIP1, TPM4, PSAT1, RCN1, MYH9, COL1A1, EFEMP2, YWHAG, TPM1, ITGA2, UGP2, RPSA, PLS3, GSTP1, IGFBP2, RPLP2, YWHAZ, DSC3, P4HB, MMP3, CSRP1, GANAB, EMILIN1, VCL, NID2, CALD1, ACTN4, CTSD, FAP, ATP6AP2, COL5A1, PTX3, AGRN, HSPA13, B4GALT1, SERPINE2, CHI3L1, FBN2, GDF15, ANXA6, TIMP2, EDIL3, BGN, TKT, COL11A1, ACE, TXNDC17, COTL1, ADK, YWHAQ, OLFML3, FBN1, NCAM1, STC2, ARPC2, CCL2, TUBA1B, CCDC80, YWHAH, FMOD, C8B, MSN, TPI1, EXT2, ARF4, CLIC1, ALDOA, IGF2, SOD1, CTSZ, MATN2, H4C1, SERPINH1, CLIC4, THBS2, PPIB, ATP6AP1, S100A6, PLOD1, ANGPTL3, HSP90AB1, YWHAE, HSPA5, ANPEP, PARK7, ADAMTSL1, TXNDC5, MDK, PSME2, CLTC, GOLM1, FABP1, DKK3, FSTL1, AHNAK, ARPC3, C1S, CALU, MRC2, PGAM1, EXT1, CLSTN1, MDH2, CNN2, MDH1, COL6A1, CD59, YWHAB, IGFBP7, DAG1, PRSS23, VNN1, CXCL5, SDF4, IL1RAP, TLN1, BSG, VASN, B4GAT1, CDH2, NID1, XYLT1, ECM1, MYL6, CDH13, LTBP2, ITGB1, PEBP1, SERPINF1, INHBA, KRT18, FSCN1, PARVA, RCN3, IGFBP3, HSPD1, C3, FSTL3, IGF2R, TNC, AOC3, PEPD, IGFBP6, MFGE8, AKR1A1, GLO1, OAF, TXNRD1, PAM, LAMC1, LOX, MARCKS, TAGLN2, CD248, GAS6, GGH, PRDX1, THBS1, GAPDH, ACTB, PPIA, ADAM9, RAN, GSTO1, TPT1, CCT2, TIMP1, SPTAN1, H3C1, HTRA1, CD109, ANXA5, S100A13, HK1, TGFBI, LOXL2, CTSB, PLVAP, ALDOB, PSMB6, FST, PTK7, HSPB1, TXN, UBE2N, CALR, NUTF2, THY1, SPOCK1, AEBP1, VIM, HSPA8, SPTBN1, SOD2, ENO1, SEMA7A, LCP1, NPC2, EEF1G, SERPINE1, ACTN1, LDHA, MMP1, TAGLN, LGALS1, SPARC, IGFBP4, HSPA9, FLNA, PXDN, LAMA4, DSTN, CDH6, COL4A1, EEF2, PLTP, PSMB1, COL3A1, POSTN, COL21A1, COL18A1, CXCL1, ANXA1, CFL1, ACLY, IGFBP5, CTHRC1, STIL, DCN, LDHB, HEXB, CACNA2D1, APP, TALDO1, COL4A2, PGK1, LUM, PFN1, IDH1, GDI2, WDR1, QPCT, LRP1, CXCL8, PDIA4, COL1A2, PSMB3, EIF4A1, C1R, SPON2, COL6A2, CORO1C, PSMA4, APOB, PSMB5, LMNA, GALNT2, MMP2, HSPB6, PCOLCE, COL5A2, CLU, AKR1B1, COL8A1, MIF, TUBB, QSOX1, MANBA, FN1, RBP4, TIMP3, VCAN, GPI, COL12A1, PRDX2, CD44, GPC1, LAMA2, HSP90AA1, COL6A3, HNRNPK, BMP1, CDH11, B2M, CST3, ACTR3, SCG2, NUCB1, HEXA, AHCY, EFEMP1, PDLIM5, LTBP3, PLOD2, PSAP, PLEC, PKM, FLNB, CNTN1, LAMB1, CPA4, GNB1, S100A11, NT5E
Column: mmc6.xlsx-UC-T_Gene_names

Genes (594): ISLR, ANXA1, PDGFD, CTSB, NID1, RPS18, IGFBP5, LSM8, GSTO1, ILF3, CTSA, NAGLU, COPG1, HSP90AB1, VPS35, HNRNPR, LAMA4, PSG5, HNRNPF, GPI, IQGAP1, PSME2, ANPEP, PSME1, TBCA, CAPG, BTD, TXNDC17, COL1A2, IPO5, VNN1, PRDX6, BST1, SDF4, NDNF, COTL1, STMN1, HNRNPA2B1, PRDX5, CDH13, CAPN2, LMAN2, RAN, SEMA7A, C1R, LOXL2, LDHB, VCP, FST, ALYREF, USP14, BASP1, H3C1, CNBP, PPIA, APOB, FKBP9, SDCBP, SFRP1, SKP1, RSU1, DPT, G6PD, NONO, CLIC4, THBS2, GLO1, RRBP1, OLFML3, CCT4, NID2, NPTX1, ACTN1, HSPA5, PTK7, ARPC2, PLTP, ACTN4, EEA1, NUCLEOLIN, MMP14, GALNT2, IL1RAP, PSMA2, YKT6, MVP, SERPINB2, COL5A2, ENO1, FBN2, HNRNPK, CSPG4, CAPRIN1, COL11A1, CDH2, SOD2, PSMB4, NPM1, COPA, AHCY, ATRN, CCDC80, DSTN, MFAP2, RPS3A, TXNRD1, SEC23A, NME1, FASN, HEXB, LUM, QSOX1, GREM1, CSE1L, CCT2, MTPN, CLEC11A, PRDX3, S100A11, GALNT5, AP2B1, RNPEP, ARCN1, THBS1, CCT7, HSP90AA1, RPS12, WDR77, MDH1, SYNCRIP, MARCKS, ILF2, RPS15A, IGFBP4, PSAP, PSMA4, SFPQ, RCN3, RBMX, CLTC, DDB1, PEPD, PFN1, CD44, HSPD1, UBXN1, API5, S100A13, PXDN, SPTBN1, CPE, LAMP1, S100A6, COL3A1, SERPINE2, AHNAK, CCT8, VIM, EMILIN2, PRDX4, GATD3, LDHA, RGMB, COL8A1, ACTR2, PCNA, CBR1, NIBAN2, VCAN, SERPINB1, IGFBP7, PAM, KTN1, EEF1B2, EXTL2, PLOD3, SNRPD3, RPL7A, PPM1F, KITLG, ELOC, CST3, GDI1, ITGBL1, PRDX2, CLEC3B, COL6A2, PDXK, MTAP, CAPNS1, VNN2, ECM1, FAM3C, IDH1, PSMA6, IGFBP2, CALD1, SERPING1, POSTN, MDH2, CZIB, BANF1, APOC3, SEPTIN11, HARS1, FBN1, HSPA8, CAVIN1, DBI, FKBP10, GBE1, COL12A1, RCN1, SPON2, NPC2, GM2A, ADAMTSL1, PCSK9, MANBA, BMP1, ADM, HEXA, OLFML2B, PLOD1, MFAP5, PARVA, TXNDC5, NUDC, SRPX, MDK, S100A16, ARPC3, VASN, U2AF2, RPSA, THBS3, RPL5, CDH11, AKR1A1, SERBP1, NCAM1, FABP3, HMCN1, TARS1, COPE, RBP1, H4C1, DPYSL2, CSRP2, PSMB6, PSMA5, CPA4, KHDRBS1, ANXA6, PPIB, FLNB, PRKCSH, ARHGAP1, TMSB4X, PPP2R1A, RACK1, EFEMP1, CHID1, EIF3B, PSMB5, PDIA4, PAFAH1B1, ANGPTL2, SNRPE, DDX6, TKT, SERPINE1, QPRT, ITGB1, DDAH1, IGF2R, YWHAG, LTBP1, CA12, GAS6, CSRP1, CLU, NAP1L1, CAPZB, COL4A2, LGALS1, HSPG2, CACYBP, CTSL, EFEMP2, MXRA5, HSPA13, B4GALT1, RBM3, CXCL12, PGLS, ADAM9, DPYSL3, G3BP1, LMNB2, ANP32B, HSPA9, ANXA5, SPOCK1, LTBP3, EXT2, SERPINH1, GNPTG, PSMB3, LMNB1, LGALS3, COL7A1, WARS1, CPXM1, EEF2, SOD1, HTRA1, RNH1, RPS28, PICALM, EZR, TWF2, CALU, ARHGDIA, PSMA1, RPS20, SH3BGRL, YWHAZ, COL16A1, SNRPD1, C2, MMP2, UBA1, HSPB1, GOLGB1, COL14A1, AP2A1, CTSZ, ADH5, DAG1, HMGA1, GSTP1, SSB, CFL2, LCP1, HSPA4, C8B, CORO1C, PSAT1, CALR, ENPP2, MMP1, GBA1, ABRACL, TLN1, COL18A1, C3, CKB, UGP2, APLP2, RAD23B, PTGR1, RNASE4, SF3A1, MYOF, HDGF, ADK, UGGT1, CD109, UGDH, CFL1, LOXL1, PA2G4, S100A10, DCN, PNP, COL6A3, PRDX1, PSMA7, CCT3, GOLM1, FBLN2, RPS16, ERP29, PAMR1, PCBP1, PSMD9, PCMT1, B2M, FSTL1, B4GAT1, TPP1, TGFBI, RBP4, PLEC, GGH, LAMP2, FABP5, TMSB10, GPC1, DPP3, TAGLN2, MYL6, PLS3, PGD, MASP1, MAN1A1, CD59, PDIA6, YWHAB, PSMB2, RPL10A, COL5A1, CAP1, QPCT, NUCB1, MYDGF, AK2, RPLP2, CAND1, CNTN1, TPT1, ADAM10, ACTB, MFGE8, GRN, NT5E, LAMA2, AEBP1, MAP4, HNRNPL, HNRNPD, XYLT1, YWHAQ, ZYX, CFH, PCOLCE, RPL7, TPM1, LRRC59, ACLY, RPL12, VAT1, MFAP4, YWHAE, EDIL3, SVEP1, MMP3, HSPB6, RECK, GANAB, ATP6AP1, EEF1D, LAMB1, MIF, THY1, CAPZA2, MYH9, COL1A1, EPRS1, P4HB, CD248, LTBP2, CUTA, FAP, ALDOA, ATP5F1B, SEPTIN9, XPO1, WDR1, RPS3, OAF, LGALS3BP, PLIN3, MXRA8, COL15A1, TPI1, AOC3, CLIC1, TUBB, MACF1, CACNA2D1, FSCN1, KPNB1, STIP1, STC2, PARK7, GDI2, EFHD2, AKR1B1, PAPPA, COLEC12, NRP1, DDX39B, FKBP3, CCT5, PEBP1, FBLN5, GSN, RPL30, CORO1B, SSC5D, CSTB, DKK3, CAPZA1, SH3BGRL3, FAH, TALDO1, SRP14, TWF1, METRNL, UBE2N, C1S, BGN, LOX, CTHRC1, AGRN, EMILIN1, SEPTIN7, IGFBP3, SPTAN1, PGK1, SPARC, ACTR3, MSN, PGAM1, CYCS, XRCC5, LRP1, LMNA, UCHL1, TAGLN, PFN2, COL6A1, FLNC, CNN2, YWHAH, MAP1B, APEX1, PSMB1, EIF4A1, PKM, ANP32A, CAPN1, SERPINB6, NUTF2, PRSS23, PDCD6IP, TIMP1, PSMA3, TIMP2, SERPINF1, MRC2, ACTG1, PTX3, TNC, CNPY2, SNRNP70, PTBP1, FBLN1, FMOD, LAMC1, GAPDH, TGFB1, HSPE1, FLNA, RPS25, EIF4B, INHBA, EEF1G, EIF3E, CLSTN1, TCP1, SRPX2, CRABP2, FN1, PDIA3, UAP1, HSP90B1, STIL, CTSD, VCL, TPM4, TXN, APP, FAM20C, HNRNPDL, ALDOB, RARS1, PSG4, EXT1, FUCA2, IGFBP6, CRK
Column: mmc6.xlsx-FD-T_Gene_names

Genes (314): PAM, GDI2, MFAP2, COL6A2, PLTP, CLEC11A, C1S, TAGLN, MMP2, NPC2, RBP4, CD248, CNN2, PFN1, CPA4, CDH2, RECK, LAMB1, PXDN, LAMC1, PKM, CDH11, LTBP1, GAS6, VCP, THY1, PDIA3, RPSA, PPIA, RAN, B4GALT1, PGAM1, VASN, YWHAH, COL5A1, EEF1B2, TAGLN2, ENO1, LOX, OLFML3, OAF, CFL1, COL6A3, MDK, IGFBP3, LTBP3, FLNC, COL18A1, PLS3, LCP1, LUM, THBS1, MDH1, B2M, GSTP1, MRC2, AHNAK, CD109, COL1A2, YWHAQ, PGK1, HTRA1, IQGAP1, CCT2, TPT1, P4HB, FLNB, TPM4, TLN1, THBS3, IGFBP7, FLNA, CST3, PCOLCE, AOC3, COL11A1, SOD1, HSPD1, EMILIN1, CHID1, EFEMP1, RCN3, PSMB1, GANAB, DKK3, TALDO1, RPLP2, SDF4, VCL, TXN, LDHA, CDH13, PRDX6, SERPINF1, YWHAE, H3C1, EXT2, EEF1G, CLIC4, CLU, COL12A1, POSTN, COL6A1, HSPA5, CYCS, GOLM1, LGALS1, SERPINH1, SPTBN1, PTX3, TUBB, CORO1C, AEBP1, PAPPA, INHBA, GSTO1, FN1, GGH, FUCA2, IGFBP6, DBI, CAPZA1, EEF2, CACNA2D1, HSPB1, STIP1, C3, TPM1, TIMP1, CD59, IPO5, DSTN, LRP1, HSPA9, MAN1A1, NAP1L1, GPC1, IGFBP2, TNC, ANXA1, TXNRD1, IDH1, STC2, C1R, HSP90B1, APP, STIL, PEPD, FST, SPOCK1, HEXB, MARCKS, PLOD3, TXNDC5, PDIA4, PSME2, RCN1, PSMB3, PRDX2, SPON2, FSTL1, AHCY, NUTF2, IGFBP5, BMP1, MYL6, VNN1, NUCB1, UCHL1, PLOD1, COL3A1, PSAT1, COL5A2, IGFBP4, CTSZ, ADAMTSL1, PSMA1, NT5E, COL1A1, PSAP, PSMA4, VNN2, ADK, CLTC, NID2, EEF1D, TKT, SEMA7A, EFEMP2, PSMA5, HSP90AA1, ACTN4, MFAP5, SPTAN1, ACTN1, LOXL2, TGFBI, ECM1, PLEC, ARCN1, MMP3, ANXA6, COL8A1, LAMA4, LDHB, QSOX1, CFH, DAG1, ANPEP, RPL5, ACTR3, PARK7, PSMB5, ALDOB, CLIC1, EIF4A1, YWHAG, CAPZB, CALR, COTL1, ACTB, CTSB, THBS2, MIF, MMP1, CALU, TIMP2, LMNA, COL4A2, GPI, HSPB6, ATP6AP1, LTBP2, S100A11, MFGE8, IL1RAP, APOB, PRKCSH, CTSD, PPIB, NID1, LGALS3BP, CTHRC1, CCDC80, ARPC3, GALNT5, CAP1, PTK7, XYLT1, WDR1, AKR1A1, HSPG2, CNTN1, YWHAZ, TXNDC17, CALD1, HNRNPK, AKR1B1, DCN, MDH2, PRDX3, CD44, YWHAB, IGF2R, HSPA8, PEBP1, SOD2, PSMB6, BGN, FBN2, S100A6, TPI1, VCAN, SERPINE1, S100A13, B4GAT1, ACTG1, FAP, VIM, FSCN1, ADAM9, HSPA13, GALNT2, UBE2N, SERPINE2, MSN, SPARC, EXT1, H4C1, GLO1, ALDOA, HSP90AB1, PARVA, MANBA, UGP2, ANXA5, NCAM1, MYH9, SERPINB6, CLSTN1, QPCT, GAPDH, ITGB1, HEXA, FBN1, ARPC2, CSRP1, RNASE4, LAMA2, AGRN, ACLY, C8B, PRSS23, PRDX1
Column: mmc6.xlsx-VolcanoPlot-Gene_names

Paper: PMC11327949
